Paper: PMC10984901
Gene lists read by software from the paper's tables and supplementary files (Rummagene). Names were converted to human gene symbols, whatever the organism studied; row order is not kept.

Column: 432_2024_5665_MOESM4_ESM.xlsx-Sheet1-Supplementary_Table_S1_tryptophan_metabolism-related_gene
Genes (59): AADAT AANAT ACAT1 ACAT2 ACMSD AFMID AHR ALDH1B1 ALDH2 ALDH3A2 ALDH7A1 ALDH8A1 ALDH9A1 AOC1 AOX1 ASMT CAT CYP1A1 CYP1A2 CYP1B1 DDC DLD ECHS1 EHHADH GCDH GOT2 HAAO HADH HADHA IDO1 IDO2 IL4I1 INMT KMO KYAT1 KYAT3 KYNU MAOA MAOB NADSYN1 NAMPT NAPRT NMNAT1 NMNAT2 NMNAT3 NMRK1 NMRK2 OGDH OGDHL QPRT SLC36A4 SLC3A2 SLC7A5 STAT1 TDO2 TPH1 TPH2 WARS1 WARS2

Column: 432_2024_5665_MOESM6_ESM.xlsx-riskDiff-Supplementary_Table_S3_551_DEGs_were_identified_between_the_high-_and_low-risk_groups
Genes (365): ABCC2 ACTL8 ADGRB1 ADGRF4 AFP AGER AGTR2 AHNAK2 AKAP12 AKAP14 AKR1B10 ANLN ANO1 ANXA10 ANXA8 ANXA8L1 APCDD1L APOBEC1 APOBEC4 ARHGAP11A ARL14 ARTN AZU1 B3GALT2 B4GALNT1 BBOX1 BCAN BCL2L10 BHMT BMAL2 BNC1 BPIFB1 BPIFB4 BTNL9 BUB1B C11orf97 C1QL1 C1QL2 C1orf87 C22orf15 C6 C6orf118 CA4 CALB1 CALB2 CALCA CAMK2N2 CAPSL CCDC17 CCDC187 CCDC60 CCNA2 CD109 CDA CDCA5 CDCP1 CDH2 CDHR2 CDHR3 CDHR4 CDK5R2 CELF3 CFAP100 CFAP141 CFAP276 CFAP43 CFAP52 CFAP65 CFAP73 CFAP77 CFAP95 CGB5 CHIA CHST4 CIBAR2 CIDEC CIMIP1 CIMIP2B CKAP2L CLCNKA CLGN CLSPN CMKLR2 CNMD CNTNAP2 COL22A1 COL7A1 COL9A3 CPB2 CRYBG2 CRYM CSAG1 CTSV CXCL11 CYP24A1 CYP2F1 CYP4B1 CYP4F11 CYP4F3 DCBLD2 DCDC2B DKK1 DLEC1 DLGAP3 DLGAP5 DLX5 DLX6 DNAAF1 DNAAF6 DNAH12 DNAH9 DNAI1 DNAI2 DNER DRC5 DSC3 DSG3 DYNLRB2 E2F7 ECRG4 ECT2L ELOVL3 EPS8L3 ERICH3 ERVMER34-1 EXO1 F2 F2RL2 FAM216B FBN2 FCER2 FCRL1 FDCSP FGF12 FGF19 FHOD3 FIBCD1 FLNC FOSL1 FOXM1 FSCN1 FSD1 GABRA3 GAP43 GBP6 GCLC GDA GGTLC1 GJB3 GJB4 GJB5 GLB1L3 GNG4 GNRH2 GP2 GRAMD1B GREB1L GSTA2 GSTA3 HAPLN1 HHATL HJURP HMGA1 HMGA2 HNF4A HOATZ HOPX HOXA1 HOXA10 HOXB8 HOXB9 HOXD10 HSD17B13 HTR1D IGF2BP1 IGF2BP2 IGF2BP3 IGFALS IGFBP1 IGFL1 IL11 IL17RD IL1A IL1R2 IL20RB IL22RA1 IL5RA INA ITGA6 ITLN2 JCHAIN KCNF1 KIAA0319 KIF4A KLK12 KLK14 KLK5 KLK6 KREMEN2 KRT14 KRT16 KRT17 KRT6A KRT6B KRT75 KRT81 KRT83 KYNU L1CAM LAMA1 LAMA3 LAMC2 LBP LDLRAD3 LGI3 LOXL2 LRRC18 LRRC26 LRRC36 LRRC38 LRRC66 LRRC71 LY6G6C LYPD3 MAGEA1 MAGEA3 MAGEA6 MAGEC1 MARCHF4 MELTF MFAP5 MGAT5B MKI67 MMP10 MMP12 MORN5 MS4A1 MS4A15 MSMB MT1A MYEOV NCAPG NDC80 NGEF NIPAL4 NKAIN1 NKX2-3 NPTX2 NTSR1 NUDT11 NXF3 OMG PADI3 PAX7 PCDH7 PCP4 PDX1 PGC PI3 PIMREG PITX1 PKP2 PLAU PLCD3 PLOD2 PNCK POPDC3 PPP1R3G PPP2R2C PRR11 PRR20G PRSS3 PSCA PTHLH PTPRN PTPRR PZP RAB3B RAET1G RBP1 RERGL RGS20 RHCG RHOV RRM2 RSPO3 S100A12 S100A2 S100A7 S100A8 S100A9 S1PR5 SACK1A SACK1B SBK3 SBSN SCG2 SCGB1A1 SCGB2A1 SCGB3A1 SCGB3A2 SEMA3A SERPINA5 SERPINB3 SERPINB4 SERPINB5 SERPINB7 SERPINE2 SFTPA1 SFTPC SHOX2 SKA1 SLC14A2 SLC15A1 SLC16A1 SLC2A1 SLC46A2 SLC6A4 SNAI2 SNTN SOX15 SPAG8 SPINK4 SPMIP6 SPOCK1 SPRR1A SPRR1B SPRR2A SPTSSB STC1 STC2 STOML3 SYT13 TAC4 TEKT1 TENM1 TENM3 TESMIN TGFBI TINAG TMEM171 TMEM229A TNFRSF13B TNNT1 TNS4 TPX2 TRIM15 TRIM29 TRIM9 TSPAN19 TTC29 TTLL10 TUBA4B TUBAL3 UGT1A6 UPK1B VAT1L VEGFC VEGFD VSIG10L VWA3A VWA3B WDR38 ZBBX ZDHHC11B
